Source: Rummagene, which extracts columns of genes from supplementary tables. Genes are given as human symbols even where the study used another organism, and not in the table's order.

Genes (22): APP C1QL2 CES1 CHRFAM7A COL4A3 CSRNP2 DNM2 DOCK1 EIF3C FLG GATA5 GATAD2B H3C15 NBPF26 NOMO3 PRAME RNH1 SLC25A21 SLC27A1 SRGAP2 TMEM171 WFDC1
Column: fonc-12-844613.nxml--Gene_Name; fonc-12-844613.nxml--Gene_Id
Caption: peaks and 14,874 genes were identified in both groups ( Figures 1A, B ). **Table 1**  The top 30 differently methylated m6A peaks (EOC vs OE)ENSG00000184110ENSG00000276403ENSG00000272192ENSG00000185686ENSG00000079805ENSG00000130700ENSG00000257539ENSG00000143614ENSG00000157111ENSG00000203852ENSG00000023191ENSG00000273136ENSG00000284956ENSG00000257542ENSG00000183032ENSG00000143631ENSG00000225725ENSG00000198848ENSG00000266028ENSG00000103175ENSG00000185203ENSG00000224086ENSG00000103226ENSG00000142192ENSG00000166664ENSG00000130304ENSG00000169031ENSG00000110925ENSG00000150760ENSG00000144119

Paper: PMC8904756
